Paper: PMC11970403
Gene lists read by software from the paper's tables and supplementary files (Rummagene). Names were converted to human gene symbols, whatever the organism studied; row order is not kept.

Column: mmc3.xlsx-CPTAC_CH-gene_ref_gene
Genes (41): ASXL1, ASXL2, ATM, BCOR, BCORL1, BRCC3, CBL, CEBPA, CHEK2, CREBBP, CTCF, DNMT3A, EED, EP300, ETNK1, ETV6, GNAS, GNB1, IKZF1, JAK2, KDM6A, KMT2C, KRAS, MPL, PDS5B, PHIP, PPM1D, PRPF40B, PTPN11, RAD21, RUNX1, SETD2, SF3B1, SMC3, SRCAP, SRSF2, STAG2, TET2, TP53, U2AF1, ZBTB33

Column: mmc3.xlsx-CPTAC_CH-Tum-gene_ref_gene
Genes (20): ASXL1, BCORL1, BRCC3, CEBPA, CHEK2, DNMT3A, GNB1, JAK2, KDM6A, KMT2C, MPL, PHIP, PPM1D, PRPF40B, SF3B1, SRCAP, TET2, TP53, U2AF1, ZBTB33

Column: mmc3.xlsx-TCGA_CH-Gene_refGene
Genes (54): ASXL1, ASXL2, ATM, BCOR, BCORL1, BRAF, BRCC3, CBL, CBLB, CHEK2, CREBBP, CTCF, CUX1, DNMT3A, EED, EP300, ETNK1, ETV6, EZH2, GATA2, GNAS, GNB1, IDH2, IKZF1, JAK2, KDM6A, KMT2C, KRAS, MPL, NF1, NRAS, PDS5B, PHF6, PHIP, PPM1D, PRPF40B, PRPF8, PTPN11, RAD21, RUNX1, SETBP1, SETD2, SETDB1, SF3B1, SMC3, SRCAP, SRSF2, STAG2, SUZ12, TET2, TP53, U2AF1, ZBTB33, ZRSR2

Column: mmc3.xlsx-TCGA_CH-Tum-Gene_refGene
Genes (27): ASXL1, ASXL2, ATM, BCORL1, CBL, CHEK2, DNMT3A, EP300, EZH2, GNB1, IDH2, JAK2, KDM6A, KMT2C, NF1, PDS5B, PHIP, PPM1D, PRPF8, RUNX1, SETD2, SF3B1, SRSF2, SUZ12, TET2, TP53, ZBTB33
